Paper: PMC7484984
Source: Rummagene, which extracts columns of genes from supplementary tables. Genes are given as human symbols even where the study used another organism, and not in the table's order.

Column: CPT-108-338.nxml--SmPC_section_where_PG_PK_data_is_included
Caption: involved in the drug’s metabolism and of which 47 are currently on the market, 1**2**  Summary of PG‐PK information provided in the product information of 12 products that had information on PG in the SmPCPolymorphic DME discussed in SmPC(n = 12)CYP2C19CYP2C9CYP2D6CYP3A4UGT1A1UGT1A9Total
Genes (6): CYP3A4, CYP2D6, CYP2C19, CYP2C9, UGT1A1, UGT1A9
